Paper: PMC11164509
Gene lists read by software from the paper's tables and supplementary files (Rummagene). Names were converted to human gene symbols, whatever the organism studied; row order is not kept.

Column: aging-16-205832-s002.xlsx-Sheet1-Supplementary_Table_1_The_matrix_metalloproteinases_related_genes_in_Mammalian_Degradome_database
Genes (189): ACE ACE2 ACY1 ACY3 ADAM10 ADAM11 ADAM12 ADAM15 ADAM17 ADAM18 ADAM19 ADAM2 ADAM20 ADAM21 ADAM22 ADAM23 ADAM28 ADAM29 ADAM30 ADAM32 ADAM33 ADAM7 ADAM8 ADAM9 ADAMDEC1 ADAMTS1 ADAMTS10 ADAMTS12 ADAMTS13 ADAMTS14 ADAMTS15 ADAMTS16 ADAMTS17 ADAMTS18 ADAMTS19 ADAMTS2 ADAMTS20 ADAMTS3 ADAMTS4 ADAMTS5 ADAMTS6 ADAMTS7 ADAMTS8 ADAMTS9 AEBP1 AFG3L2 AGBL2 AGBL3 AGBL4 AGBL5 AGTPBP1 AMZ1 AMZ2 ANPEP AOPEP ASPA ASTL ATP23 BMP1 BRCC3 CAD CNDP1 CNDP2 COPS5 COPS6 CPA1 CPA2 CPA3 CPA4 CPA5 CPA6 CPB1 CPB2 CPD CPE CPM CPN1 CPO CPQ CPXM1 CPXM2 CPZ CRMP1 DNPEP DPEP1 DPEP2 DPEP3 DPP3 DPYS DPYSL2 DPYSL3 DPYSL4 DPYSL5 ECE1 ECE2 ECEL1 EIF3F EIF3H ENPEP ERAP1 FOLH1 IDE INPP5E KEL LAP3 LMLN LNPEP LTA4H LVRN MBTPS2 MEP1A MEP1B METAP1 METAP1D METAP2 MIPEP MME MMEL1 MMP1 MMP10 MMP11 MMP12 MMP13 MMP14 MMP15 MMP16 MMP17 MMP19 MMP2 MMP20 MMP21 MMP23B MMP24 MMP25 MMP26 MMP27 MMP28 MMP3 MMP7 MMP8 MMP9 MPND MYSM1 NAALAD2 NAALADL1 NAALADL2 NLN NPEPL1 NPEPPS NRDC OMA1 OSGEP OSGEPL1 PA2G4 PAPPA PAPPA2 PEPD PHEX PITRM1 PM20D2 PMPCB PRPF8 PSMD14 PSMD7 QPCT QPCTL RCE1 RNPEP RNPEPL1 SPG7 SPRTN STAMBP STAMBPL1 SUPT16H TAF2 TFR2 TFRC THOP1 TLL1 TLL2 TRHDE TTR UQCRC1 UQCRC2 XPNPEP1 XPNPEP2 XPNPEP3 YME1L1 ZMPSTE24
